Paper: PMC12008705
Source: Rummagene, which extracts columns of genes from supplementary tables. Genes are given as human symbols even where the study used another organism, and not in the table's order.

Column: mmc1.docx-3-Gene_affected
Genes (10): BARD1 BRCA1 BRCA2 CHEK2 MSH2 MSH6 PALB2 PTEN RAD51C TP53

Column: mmc1.docx-4-Affected_gene
Genes (13): ATM BARD1 BRCA1 BRCA2 BRIP1 CHEK2 MLH1 MSH2 MSH6 PALB2 RAD51C RAD51D TP53

Column: mmc1.docx-9-Gene
Genes (6): ATM BRCA1 BRCA2 CHEK2 PALB2 TP53
